Paper: PMC4035357
Gene lists read by software from the paper's tables and supplementary files (Rummagene). Names were converted to human gene symbols, whatever the organism studied; row order is not kept.

Column: v1.xml-Table_1-Gene
Genes (10): KCNK9 KCNJ6 KCNS1 KCNJ9 KCNJ5 KCNA1 KCNK2 KCNK3 KCNJ3 KCND2
